Paper: PMC9279988
Source: Rummagene, which extracts columns of genes from supplementary tables. Genes are given as human symbols even where the study used another organism, and not in the table's order.

Column: JCLA-36-e24552.nxml--Target
Caption: need more exploration, these novel platforms are in different phases of clinical development (Tables **1**)  Novel and emerging platforms for FHHMG‐CoANPC1L1PCSK9ANGPTL3 mAbAPOBANGPTL3Anti‐PCSK9 siRNALDLRANGPTL3/PCSK9
Genes (5): ANGPTL3 APOB LDLR NPC1L1 PCSK9
